Source: Rummagene, which extracts columns of genes from supplementary tables. Genes are given as human symbols even where the study used another organism, and not in the table's order.

Genes (9): ADCY1, ADCY2, ADCY3, ADCY4, ADCY5, ADCY6, ADCY7, ADCY8, ADCY9
Column: 978-3-030-45439-5_Chapter_55.nxml--Category
Caption: the contribution of each attention layer in the warm start scenario. Tables 6 and **7**  Performance of each model on Amazon data set in the Warm Start Scenario. AC1-AC10 are described in Table 3AC1AC2AC3AC4AC5AC6AC7AC8AC9AVG.

Paper: PMC7148225
